Paper: PMC7611526
Gene lists read by software from the paper's tables and supplementary files (Rummagene). Names were converted to human gene symbols, whatever the organism studied; row order is not kept.

Column: EMS129589-supplement-numerical_source_extended_data_figure_5.xlsx-extended_data_Fig_5f-Unnamed_2
Genes (19): DLX6, EMX1, FOS, FOSL1, FOSL2, GSX2, HOXA2, HOXB2, HOXB3, JDP2, JUNB, JUND, NKX6-2, NOTO, PDX1, RUNX2, TEAD1, TEAD3, TEAD4
